Paper: PMC8220172
Source: Rummagene, which extracts columns of genes from supplementary tables. Genes are given as human symbols even where the study used another organism, and not in the table's order.

Column: mmc5.xlsx-Adipogenesis_-_Extreme_BMI-Gene
Caption: Supplementary data 5
Genes (36): YWHAG SLC27A1 LPL KCNK3 PDE3B RXRA ADCY5 BOLA3 EIF2B1 GOT2 TACO1 UBE3A NDUFA13 RMND1 FASN CDO1 GNPAT NDUFS3 MTHFD2L ALKBH7 PPARGC1A PANK3 SMOC1 DHRS11 ACADL PIK3R1 GNAI1 APOE ABHD15 APOC1 HSD17B12 ALDH6A1 ADIPOR2 PPARG VEGFB LAMB1

Column: mmc5.xlsx-B_Cells_naive_memory_-_SLE-Gene
Caption: Supplementary data 5
Genes (113): NR4A3 GNAI2 CDIP1 EZR PIGL CCDC88B IL10RA BTN3A3 PRCP TNIP1 NFATC1 PTPN6 HCLS1 PYHIN1 STARD7 PPP1R15A GNB5 ANAPC4 IL24 PTPRC RPL38 HSH2D PPP1CC TNFAIP3 GATAD1 DUSP2 PLEKHA2 LYST CD79A ATM PTPN22 JAK3 GRB2 ANXA6 RPS2 MGAT5 CNR2 ETS1 PRDM1 CD44 MAN2B1 MARCHF8 PTGER4 TMEM175 BTN3A1 DUS2 SKAP2 FTH1 RASAL3 LYN BLK MYO1G TESK2 PLEKHA1 AHNAK RCAN3 ASAH1 CAP1 NBR1 IRF5 BCL10 CAPN2 DNAJA3 PFN1 RPS10 APPL1 NCF1 RPL23 TLR10 RUNX3 FXYD5 ARHGEF1 JUND ITPKB NFKBIZ CAMK1D CD69 JUN CSK FCGR2B NOTCH2 STAT1 ARID5B ARPC3 BANK1 PSTPIP1 PTPN7 RPL3 BNIP3 PLCG2 GLIPR2 CLIC4 TNIP2 PRKAA1 IKZF3 ITGAL PRKAG2 IRF8 CRTC3 RPL27 RPS27A AREG RPL5 VEGFB SPIB BTN2A2 BTN3A2 POU2F2 IKBKB CD40 TRAF3 RPL6 SKAP1

Column: mmc5.xlsx-B_Cells_spline_-_SLE-Gene
Caption: Supplementary data 5
Genes (157): TRAF3 APPL1 CCDC88B IKBKB IKZF3 LY75 MARCHF8 NR4A1 SLC39A10 BIN1 BANK1 PIGL TAMALIN SEMA7A MGAT5 RPS2 PPP1CC ERBB3 MTMR9 ARHGEF1 GNAI2 PLCG2 RPL23 CD40 PRCP PTGER4 IRS2 MAN2B1 FCGR2A ETS1 RPL6 ABCG1 EZR AHNAK ASAH1 NOTCH2 BTN3A1 PTPN22 PYHIN1 RUNX3 ITGAL CAPN2 NCF1 RPL18A ITPR3 MICAL3 BTN3A3 IRF8 EPS8L2 LASP1 HIP1R BTN2A2 TNIP2 LYN PSTPIP1 GRIN2A TPST1 TNFSF12 DUSP2 CHRNE VPS37B GRAP2 TMEM175 CD2AP ITPR2 RPS10 FMNL1 VEGFB NFKBIZ NFATC1 BLK PRKAA1 AREG SPIB IL10RA GATAD1 RPL27 DHCR7 IL12RB1 CD79A TRIM38 AHR ANAPC4 PLEKHA2 ATM ANXA6 PLEKHA1 PFN1 GRB2 CD6 RPS20 CRTC3 RPL38 PTPN6 ITGAM ABHD6 NFATC3 JUND CD247 COL9A1 CAMK1D SKAP2 CDIP1 CAP1 HCLS1 CNR2 HSH2D PPP1R15A IRF5 HOOK1 CD44 KAT2A MYO1G ITGA1 ITPKB RPL3 GLIPR2 ITGAX CPT1C RASAL3 HFE BCL10 TNFAIP3 STAT1 NBR1 FXYD5 FCGR2B BLTP1 CD69 GNB5 JUN RCAN3 MYO9B SKAP1 PTPRC LYST CFL2 CSK IL6 RPS27A PEA15 POU2F2 NT5DC3 ABI3 TLR10 TSPAN32 IL24 JAK3 RPL5 CLIC4 LCK NR4A3 STARD7 SIPA1 ZFP36L2 TNIP1 PRPF8

Column: mmc5.xlsx-B_Cells_naive_memory_-_MS-Gene
Caption: Supplementary data 5
Genes (101): MPEG1 BLK CD69 PACS1 ETS1 ESYT1 TRAF3 BCL10 SLAMF7 ZFP36L1 MAP3K8 IL16 SKAP2 QTRT1 RASA3 PTPRJ HCLS1 GPR183 FCRL2 RPL5 KYNU PUS10 ARID5B FCRL1 FCRL3 CORO1A PRDM1 CRTC3 SP100 GGNBP2 ERAP2 CTSH DUSP1 RGS14 RPL41 ITPKB GPSM3 RUNX3 CTSA RPL3 BTN3A2 ENSA VAV1 PTPRC EHD4 IRF5 RGS10 MALT1 NFATC1 LPP GRB2 RCAN3 ORAI1 TAGAP IRF8 LRRK2 RPP21 PHYH TNFAIP3 RPS18 SP110 PPP1R11 FARP2 BTN2A2 NDFIP1 DOCK8 LTB RGS1 ARHGAP24 IFNGR2 GAPT CLEC2D GPR18 STAT3 WDR12 CD40 AIM2 BCL2L11 RPS25 CSK SH3GL1 GABBR1 NFATC2 PLEC ALDOA TAPBP GNG2 SETX BTN3A1 CD27 RPL36 ITGAL RPL6 TAP1 IQGAP1 LY9 CSF2RB GPR65 PLEK ARPC2 ARHGAP9

Column: mmc5.xlsx-Neurons_RG_-_Schizophrenia-Gene
Caption: Supplementary data 5
Genes (818): NCDN GRIN1 RBM15B ATG13 CDH7 SPTBN2 UNC13B SEMA3A CELF3 TTC21B FOXO3 NIBAN2 NUFIP2 PPP3CA RAP1GAP2 CNNM4 SNAP25 ATXN1 TNPO3 PTPRS CRIP1 RAB21 TP53BP1 DMWD NIN RYR3 MGAT3 KCNH3 ZER1 ZIC2 FBXL18 RBM15 MARK1 SREBF1 TSPAN13 EPHA5 UBAP2L ASNS CBX6 IFT172 RUNDC1 EPHA7 MAU2 SETD7 ZDHHC8 UBP1 DDX49 CCP110 RBM26 DCHS1 PPP2R3A HMGA2 CLASP2 SRCAP ABHD6 NFAT5 CELF2 SZT2 KIF1B MYH10 OTX1 GTF2A1 ZFP14 NFIX KMT2E FBL NEUROD6 PRRT2 HEY1 SHB FZD2 ATXN7 GALNT13 CLIP1 SNRNP200 ASH1L CDKL5 SYN1 CACNB4 OPCML EEF1A2 SNRNP70 TET3 DNMT3A HYOU1 SMG5 PICALM CRLF3 POGZ NCOR2 CADM1 QKI CHD3 SPTAN1 RPRD1A RPL12 NEURL1 EMX1 YWHAZ NTRK3 PTEN ZNF335 ADAMTS3 ASTN2 YTHDF3 ROBO2 ANKLE2 SRRM2 SYT5 SPOCK1 DLG4 ZDHHC21 SAMD4B MED24 RTN4RL2 KLC1 KCNIP1 GLI3 MBD3 MYO5B SF3B2 MCL1 LAMA5 GABRG2 TTYH3 FNIP2 PPP3R1 SNAP91 MED23 CYLD BRSK2 ARID1B TCF4 EIF5A2 NEUROD2 ATP2B2 ZMYM4 SCN8A SLC35G1 TNKS ANKS1A ABI2 AFF2 AGO4 MCM2 PCBP2 MARK2 TSPAN2 DSTYK FOXG1 JPH3 ACIN1 RRAS2 TRAK1 XPO5 CCAR1 RC3H1 EVI5L GLYR1 EGLN1 ACVR2B PJA2 NCS1 BTBD1 HPCAL4 NAGLU ELP2 KIAA1549 PPP2R2B FMNL2 BAZ1B NAB2 BIN1 KLHL9 DDX6 CPT1C ERBB4 ALMS1 CTNNA2 CAMSAP2 ADAR ATXN2L YLPM1 GLIS2 SMARCAD1 LRRC4B NPTX1 BRINP1 LMTK2 ORC4 DCAF16 BSN TCF3 SRPK2 BTBD2 CABP1 WDR43 NPTXR SLC7A1 NFATC3 RBBP6 FEZ1 RAB3GAP2 IARS1 PPM1F EBF2 GMEB1 KANSL1 TBL1XR1 TDP2 FOXP1 MAP2K3 TTL PRKCE PPP1R3F DPYSL4 HYDIN ZBTB14 STK11 PPP1R14B NUDT21 SLC25A12 CORO1A EFNA3 HNRNPD MLLT11 RYR2 CELF6 RPL7 NAT10 TCF20 SCN9A SACS DPYSL2 XIAP PURA GID4 ABCA1 VEGFA PRPF19 SCN2A IGSF21 MAML1 TSHZ3 MED15 PPP2R5B RANBP9 AKAP9 HRAS ZMIZ2 CASP2 ATP2A2 BCL9L CLTB CDK5 PUS1 PAPOLG USP22 NSG1 BACH2 PTPRD GNRHR GPR155 SP1 BTRC ATP6V0A1 ZNF609 PAN2 ZNF277 SLC2A3 HNRNPAB ADAMTS7 HNRNPM AHDC1 IRF2BPL XRN2 PGAP1 PIAS2 PDE4D MEX3C CALB2 AKAP5 ASIC1 EFR3B COPS2 TAF4 CRYGD ACTG1 RAB3IP DMXL2 ZDHHC2 RAPH1 NCOA6 SRF HNRNPA0 FER ARK2C CTCF HIP1R GTPBP2 POLB GPM6A KLHL8 RPL3 CNOT11 SLC38A2 RPS7 NRXN2 UNC79 DOC2A EBF4 DZIP1 FXR1 PUM2 LIN7C ZC3H7B CD2AP TAOK2 SEPTIN3 KLF13 SMARCD3 PPP2R2A SEZ6 SNCA KCNAB1 ITSN1 AGPAT2 FYN KLF7 MAPK1 SCAMP1 RCHY1 POLE ELAVL4 ATP1A3 TSLIG3B PPP1R1B NLGN1 GPHN ADD2 CCT6A BMP8A EXOC4 MED1 BLTP1 KCNAB3 RIC1 PLEKHG2 GPD1L RICTOR PPIL2 GABBR2 KLHL3 SDK1 CNOT1 ZSWIM6 PPP4R1 NAB1 YKT6 TMEM63B SMARCD1 TERF2 RCOR2 KDM3B XRCC5 IKBKB GNAO1 ZNF462 SULF2 INPP5J IRS2 STK4 RPS11 MFHAS1 RPLP1 UBQLN1 B4GALT2 VAC14 PLXNA2 H4C11 FBXO11 TENM4 ACTL6B PRDM8 DHX9 CACNA1G RIMS2 FUBP3 RERE MEX3A RLIM ATP6V0B MAPK6 TDG BAG4 PHACTR4 SV2A DLG2 CMIP CACNB1 KCNG1 NCAM1 RBM6 GATAD2B IGF2BP2 EIF2AK3 CNTN1 TTBK1 BEND6 ATL1 RPS6KA3 MEF2C HNRNPH1 TRIM8 TNRC6B AP1G1 EXOSC5 DSCAML1 TENM2 CAMK1D KCNQ3 NRCAM SLC38A1 ADGRB3 CXADR ZMYND11 SBF1 CACNG4 RPL23 CDYL C1QBP FGF12 CSNK1G1 SLK CDK5R1 GLG1 ALKBH5 DAB1 CLDN5 SMPD3 GABRB3 GIGYF2 STRIP1 HECTD1 RBPJ SLC38A7 CACNG8 IARS2 INA SREBF2 MED14 RPS23 TCP1 TRA2A SPEG PTPRO HNRNPUL1 DDX25 LRP8 MARK3 CEBPZ NFE2L1 MEGF8 PPM1E NAV2 DOCK4 NAP1L1 SH3PXD2A KLHL24 PAFAH1B1 CAMKV SPPL3 ARFGEF2 TRPC4AP HOMER1 AXIN1 SEMA6D PPM1A NIPSNAP1 CHD2 KIAA0319 EML1 CACNA1E ATAD1 DLL3 KIFAP3 PCLO CADM3 LINGO1 RPL18 ZNF423 CACNA1B HECW2 ZFPM2 RPTOR WDR26 PTPN9 LRRC7 ADGRL3 RPL37A NEGR1 MSH6 DHX38 NALF1 ZFHX3 IREB2 SIN3A RPS9 NR2F2 CADPS APBA1 SLC45A1 WAC PLEKHA1 KIF2A FBXO33 ANAPC1 PPP1R9A BACH1 LRP6 SH3GL3 SSH2 XPR1 GRB2 KCNJ11 YTHDF1 SMG7 AKAP11 GPC1 UBTF EFNA5 NHLH1 DOT1L RASGRP1 BAP1 SERPINI1 KIF21B RFX3 ARHGEF2 VANGL2 ANKH PTPRK RAF1 SERBP1 LDB1 PRPF40A RPL31 GRB10 JAKMIP1 MBD1 LRRC8A PLCL2 SIPA1L1 ARID1A YY1AP1 MYT1L PPP1R16B RRN3 KALRN SUFU FGFR3 SFPQ USP19 PCDHB14 CAPRIN1 NPM1 CREBRF EPHB2 NEO1 RIMS3 DNAJC21 SOBP CRK PCSK2 VRK1 SYT1 HNRNPK DMD CUL3 TRIM46 RCBTB1 MAPT LETM1 IGF2BP3 DCAF10 FSCN1 H1-10 RPL27 LIN28B SPTBN1 JMJD1C KLHL2 CBLB RNF112 ABHD17A MKLN1 BCL11A BASP1 DPYSL5 CNST VCAN SCN3A SLC12A5 GNAS AGTPBP1 RPS5 SCAF1 DNM1 UVSSA KLHL20 IGFBP5 EPB41L3 MAGI2 BEGAIN PCSK9 ZNF445 ZC3H8 ZNF292 CSNK1G2 PPP1CC NFIA MDM4 SETD5 NPTX2 MTERF4 CSK PSD3 AGO2 THRA CCT8 FMN2 PCDH17 NFASC FOXK2 DCAF7 SCRIB GTF3C1 ERC2 CAD RAB3C NR4A2 SYT13 AGO1 CHMP4B NGEF PTBP3 MYO5A MAP1A ARID4A SRRM4 ABHD17C CSDE1 C2CD3 WRN SYT6 CERT1 RPS27 NSF AJUBA CACNA1A FBXL2 PTCH2 RANBP10 VPS13A ELAVL2 CTTNBP2 JAZF1 CELSR3 SP3 CCNT2 SMARCA5 ZEB2 MAPK8 STRN TKT PSME4 EWSR1 AUH LRRTM4 MAPK8IP2 TRIM28 ZSWIM4 REV3L GLMN MAFG UBE2Q1 TIAM1 SF3A1 CDHR3 TRAM1L1 EP300 EIF4G3 AKT3 DHX35 PHF21A ARRDC3 UNC13A MTMR4 CHD1 SEMA6C BMPR2 FRYL CLASRP DDX3X WASL PCGF3 LRFN4 TENM3 NCAM2 ARMC8 RPS16 JMY PPP6R3 PCDH9 PHF2 SKI ATAD2B BRD1 DGCR8 GMEB2 SRP72 PIM3 ASXL3 AP3B2 FBXL20 RBM41 NUP214 PTBP2 ATP13A1 HSP90AB1 RPS13 CHRNA4 CNOT2 CMTR2 ATP13A2 GRPEL2 DYRK2 RAB39B ZMYND8 GFRA2 MAZ BCL11B MBD5 CREB1 RPS25 TAC3 PPP2R5E DLL1 ZNF638 TRAF3 RHOB KDM6B FOXO6 PNPLA8 MORC2 SOX2 CTIF DPF1 NRXN1 MTMR3 SUPT5H KMT2A CTBP1 DHPS CAND1 PLXNB2 CHD7 HMGCR POLR1D GRIK2 VPS33B SOX5 ANK3 AP3D1 RPL13A DPP10 NOTCH1 MAP2K7 SNF8 PDCD11 RBFOX1 DHX33 JMJD6 PABPC4 DCC LRP1 ZNF148 ZNF281 SPRTN ARID2 KCNMB4 CLCN5 PHC3 NT5C2 CCDC88A CUL7 KCTD10 RELN CIZ1 EIF3E ANKRD39 WWP2 RTN4 SMYD3 CRACD DST TIMP2 CNTNAP2 SHISA6 ICE1 NCAPD3 MAPRE3 RAP1A RPRD2 LHX9 CNTN2 RAI1 ACOX1

Column: mmc5.xlsx-Cortical_Interneurons_-_Schizop-Gene
Caption: Supplementary data 5
Genes (174): PAFAH1B1 MYO18A CTTNBP2NL ZSWIM6 AP3D1 CCDC88A NRXN1 PBX3 PHF21A DLX1 FOXP1 ATP6V0B SGTA CCDC174 KMT2E DZIP1 PLXNA2 RERE MYT1L DAAM1 VPS41 BRD1 CALM2 INA EPHA5 TECR NRXN2 SRRM4 ACTB AKAP9 RAB35 ACTR1A DPYSL5 FYN GPHN KLF7 BCL11B CLIP1 MPRIP PLCG1 SLC38A2 AP2B1 DYNC1LI2 GRB2 DCTN3 SMPD3 CHD2 PTPRS JMJD1C CLASP2 RAB14 FOXG1 CDC42BPA BASP1 REV3L KDM6B CNTNAP2 SLC38A1 MAPK8 TRAPPC4 GNB2 CRACD DDX6 ADAR CACNG4 ANK3 ITSN1 NICN1 FEZ1 ACO2 CTNNA2 APC CDK5R1 ARK2C MAP1LC3A TP53BP2 NUDT4 ZMYND8 SEC62 CELF2 ROBO2 FBXO11 CEP170 ARID1A VPS35 KIFAP3 ABI2 SNF8 CDC42 NSG1 ATP6AP2 WDR26 MLLT11 NTAN1 LDB1 ATP6V1F CHMP2A AP3B2 NRXN3 CSNK1E MIA3 RTN4 DNMT3A PJA2 MAP9 CAMSAP2 BMPR2 PNPLA8 CAPRIN1 POLB BCL11A CALD1 ARHGEF2 ARPC4 TUBB2A ATP6V0D1 NBR1 ASH1L NCAM1 RABEP1 GABARAP YWHAB MACF1 ARRDC3 TET3 MEIS1 DYNLRB1 NIPSNAP1 STAU1 AKAP11 EGR1 ABI1 KMT2A OAZ2 SEC63 RAPH1 ADD2 GPM6A RAF1 KLHL9 SEZ6 SFPQ POU3F4 CHD3 MAP4 KLHL24 STRIP1 CFL1 PPP3CA ARPC3 SEPTIN3 SPTAN1 DPYSL2 NDUFB9 ACTR10 UBE2Q1 THRA STAU2 FSCN1 SMARCD1 SPTBN1 DYNC1I2 PICALM AP1S1 GNAO1 PPP1R9A ELAVL4 YWHAZ TSPAN13 SYNRG FIBP MYO5A ZFHX3 MAPT

Column: mmc5.xlsx-Heart_Atrial_-_Atrial_Fib-Gene
Caption: Supplementary data 5
Genes (241): RAB1A CLTC PHYH ASAH1 CTSC TPCN1 ACTA2 MYH7 ADM ATXN1 AGPAT2 NKX2-5 CDH2 LRRC10 APP RAB4A SIRT3 ABHD6 PLN ERBB4 CKB IGF2 HABP4 STK25 APH1A AP3B2 KIF5B FBXO32 NCK1 EFNA1 UCHL1 ITPR1 CCDC8 SLC16A10 SNAPIN CAPG KCNJ5 PDLIM5 DST CORO6 TCAP TUBB2A MYOZ1 PFN1 GPX4 FILIP1 MSRB1 ERLIN1 STARD3 PVALB MPC2 COL2A1 HAGH PDHB NFAT5 NDUFB10 HADHA NAV2 TBX3 FHL2 SMAD6 PPT1 CACNA1D FAF1 TRIOBP HSPG2 ADORA1 MYL3 KANK3 SYNM ERBB2 CSRP3 NPNT SLMAP TNC RRAS TTN S100A1 WHAMM CAMK2G RNF207 PEX13 NR3C1 TBX20 DLC1 TAGLN RAB10 ITGB1 MEF2A LPAR3 MYBPC3 GRB10 DSC2 BOK HERC1 ME1 SFXN4 POPDC1 IMMT ECM1 NFE2L2 OBSCN SMTNL2 MICAL2 LDHB SRL ATOX1 PURA ATP6V0C GLB1 APPL1 GNAO1 MYH6 PFKP PHACTR2 KIF3A BCL2 FLII PMVK FLNC ATP7B LGMN BTBD9 SYNE2 RCAN1 MFN1 LYRM4 THRA MYL11 TSPO ACO2 PRKCE NEDD4L CRADD S100A13 ATP1B1 GRINA SLC4A4 TRAK2 DLD MYO18B HOMER2 SHC1 HMGCL RP9 OBSL1 GNG12 FBXL22 FDPS PRKAR2B EHBP1L1 ATP6V0E2 PACSIN3 CFL2 ANGPT1 HMBS KLHL7 YWHAZ TSPYL1 AKAP9 CLCN4 PXK CACNA1C ADCY5 PRRX1 CAV1 EGR1 KIFAP3 CACNB2 HADHB LAMTOR2 EDNRA SYNPO2L BMP7 HK1 APC SLC16A12 PFKL LAMP1 STAT3 LPP ARL6IP5 VDAC2 SBF2 ABCB8 SLC25A11 SUCLG1 ACTC1 CISD2 FERMT2 REEP1 ATP2A2 JUND NPPA SLC9D1 GYG1 ENO3 ATP6V0E1 GNA12 ACTA1 SLC6A13 SSPN TCN2 PROX1 HEY1 JUP CD36 CHCHD10 PGM1 AKAP12 SLC8A1 PITX2 LDB3 CDKN1A CTNNA3 DNMT3A BICD2 FBN2 NCOR1 CCDC141 PIGL MICOS10 RAB3A SEMA3A SLCO3A1 HADH GRB14 TMEM63B GHR PKP2 EPS15 ARHGDIB CDO1 CAMK2D PAM KLHL24 CAPZB ANTKMT ACVR2A GNB4 SLC22A17

Column: mmc5.xlsx-Kidney_Neph_-_Kidney_Disease-Gene
Caption: Supplementary data 5
Genes (49): MACROH2A1 SLBP HMGB2 SRSF9 NCAPH2 QKI TACC3 PSRC1 TLN1 ALDH7A1 H4C3 RAN H1-2 HMGA1 POLD3 CKAP5 RNASEH2C SLC25A13 AAAS TPRKB PAX8 MAD2L2 CCND1 RUVBL2 ASF1B MAT2A SRSF2 SHMT2 H2AX THOC7 EED CHAF1A RHEB PBK HMGCS1 CTSB SMC4 EIF2S1 NASP UQCRQ COL1A1 RCC2 PRDX1 CALR ILK PAF1 H2BC9 THOC6 RHNO1

Column: mmc5.xlsx-Kidney_Neph_-_HDL-Gene
Caption: Supplementary data 5
Genes (66): EPS8L2 TMED2 TRIP6 SNX4 PREPL MAP1LC3A CREB3L2 SPPL3 HGSNAT RAB11B ADM ADAM17 YIF1A ZFP36L2 GPC6 ARFGAP2 VIM PDZK1 JMJD1C PIK3R1 AGRN COASY TMED5 SPOCK2 AP1G1 H3-3B PTH1R DEAF1 MIA3 SPPL2A BCAR1 TRAPPC6A PLD3 COPZ1 VEGFA PLTP PARVA SEC31A STARD3NL RAB1A LMBRD1 STX4 VAMP2 CD81 ITGB1 LMAN2L CSRNP1 SIL1 TMED1 ACP2 CTSA PACSIN3 ACTN4 ATXN2 VKORC1 TYRO3 ARID5B HERPUD1 SCARB2 NAPA CAPZA2 CADM4 APOE BICD1 SBF2 CLDN3

Column: mmc5.xlsx-Kidney_PTA_-_Albuminuria_Level-Gene
Caption: Supplementary data 5
Genes (189): ASS1 PHACTR4 DAB2 APOA1 CA2 MIB2 ERBB3 NPHS1 JUN CBLB ATP6V0E1 PLD3 VAMP5 PIGH PRDX5 GPD1 CFLAR MAP1LC3A LRPAP1 ILK TMEM176A SEPTIN11 P3H2 VAMP8 BICC1 CPEB4 SBF2 EFNA1 TM2D1 ZEB2 MPV17 FCGRT ATP2A2 MET GADD45A TMEM50B CALD1 KIF9 APOE P4HA1 NEBL BRI3 SYNPO DST SCFD1 HYOU1 EFHD1 LIN7C CLDN10 MYL9 LMNA TPP1 PRDX6 PSEN1 TRIOBP TCF21 ENDOG SETX DAG1 LTBP4 VMP1 AKT2 CYB5R3 BAG3 DYNC2LI1 GABARAPL2 BCL2 NBR1 SEC62 BIN1 RHOC COX14 LGR4 CIB1 LACTB AKR1A1 TAX1BP3 DDX17 CRIM1 CYBA HSPH1 COBLL1 KLF10 PLTP CUBN PPCS RNF185 MIEN1 ARHGAP24 ARHGAP18 PTH1R LEPROT FNIP1 NFKBIZ SULT1E1 DNPH1 FAT1 MYO1C TMEM9 TMEM106B MCL1 INSR PAM MSRA TRIP6 CREBRF NUMB AP2A2 MGRN1 HMGCR TPD52L1 NFE2L1 CA4 ACOT8 SCARB2 HDAC5 CGNL1 CERS2 CYSTM1 CD46 FLRT3 SERPINF2 ASH1L TOMM7 PHLDB2 MAP3K2 STAT3 FOXC1 VASN NUAK2 H1-0 RALB IGFBP7 TMEM150A RAB5C SLC39A13 TYRO3 LRP2 SERPINH1 ARPC3 RBPMS DLC1 PLXNB2 AUH SNAP29 RDH10 ITGB8 NDUFS8 EPHA2 IRF1 HADHA CYP27A1 PEPD GPX1 CTSA AJUBA BCAS3 TMEM176B SPPL2A FGFR4 NFU1 LRP10 PRKCA SF1 AGRN GATM ADAMTS9 PTPRD DNPEP MAGI2 SYNE1 COL4A4 ZFAND5 RAP1A SH3GLB1 RPS28 PHLDB1 HPN BAD APLP2 LGALS3BP ELOVL1 ARID5B ACADVL SLC25A13 LMO7 PARD3B CPXM1 ERBB2

Column: mmc5.xlsx-Kidney_PTA_-_LDL-Gene
Caption: Supplementary data 5
Genes (52): DDX18 ATP1B1 PSRC1 TYMS MCM6 CALM1 CKAP5 H4C3 SMARCA4 CDK2AP2 AURKB MDH1 SNRPE WEE1 KPNB1 CHAF1A SDHB MAPRE1 EIF4A1 PDCD5 GTSE1 USP1 KRT8 ATAD5 GMNN COXFA4 SHMT2 TIMELESS SPDL1 ARID1A CALM3 HSPA14 YME1L1 LMNA CDK5RAP2 APOE POLD3 WT1 SKA3 TMEM107 RASSF1 GOT1 MAFB ITGB3BP ATAD2 MIS18A ZFP36L2 MAD2L1 TUBG1 H1-2 PARP1 ANP32E

Column: mmc5.xlsx-Liver_-_HDL_Cholesterol-Gene
Caption: Supplementary data 5
Genes (211): HABP2 ITGB1 ACAA2 PEX16 CSF1 CPT2 ITPK1 PLG SEC31A SEC16B HYAL1 MTARC2 AKR1A1 SCARB2 GPSM2 SOAT2 PGAP4 FADS2 SOCS3 MYO1E PLCB1 ENDOG GSS CD36 DGAT2 CDO1 ITIH3 PEX7 GPAM TMEM102 PSEN2 IL17RA IKBKE SH3YL1 ERLIN1 GNMT PDXDC1 MTARC1 HPGD SGMS1 SPPL2A APOH AHR HMCN2 PLD3 PXK HS1BP3 GALNS CD93 CD81 ADM SHBG YIF1A LMBRD1 KHK ANO10 SLC25A25 FAH AP1M1 ABCC2 SIL1 CRAT CXCL16 HNF4A MCEE TECR COL18A1 TPMT SLC39A13 RASGRP2 TRIP6 ATP1B2 RELA KRT8 ITIH4 NRP1 NR1H3 PVR ACSS2 F2 SMAD7 CD47 SERP1 APOC1 LPL CCND3 BCAR1 CSAD RRAS2 DNM2 CPS1 SMIM22 ANTKMT SLC17A3 APOC2 SCAP ANGPTL4 CTSA OCIAD2 GFRA2 APOE TM7SF2 CRHR2 ME1 ABHD3 PPP1R3B MYO5B SRR HSD3B7 PLVAP MAP2K3 NOS3 NPR1 PLTP BANK1 SCARB1 THNSL2 SLC35B3 PSME1 CDH1 MVK ACTN4 SRD5A3 DENND10 SLC16A7 COPZ1 C8G APOC3 EMILIN1 CPT1A MET LIPC IL17RC NAGLU INSR PACSIN3 RIGI FADS1 B4GALNT1 NID1 CTF1 MIEN1 HIP1R MTMR11 LRP1 PCCB TGFB1 BMAL1 MLXIPL PIK3R1 NCK1 LDLR ABCA8 STX4 PCSK9 TRADD HMGCS2 HFE ACADS TNNC1 ABCA1 SLC46A1 SLC45A3 CLN6 STAB1 RBP4 APOB PNPLA3 HM13 SAT2 TLR3 MGLL PHLDA2 SNX15 RAB1A NECAP1 INHBE FARP1 FADS3 XBP1 GCHFR THRB INHBC BCL3 MMAB ACOX1 HDLBP VTN HMOX1 ACSL5 GSTZ1 ANGPTL3 PYGL ALDH8A1 NR1I2 AXL CD40 ATP6V0D1 CYP2R1 COPZ2 ADAP2 FLT4 RETSAT LCAT CPN1 FGGY PDZK1 GNPNAT1 SIGIRR MOGAT2 COASY

Column: mmc5.xlsx-Liver_-_LDL_Cholesterol-Gene
Caption: Supplementary data 5
Genes (189): CDO1 ESYT1 ERLIN2 UFM1 PLD1 PAH ECE1 PNLIPRP2 PREB FADS1 UGP2 ABCG5 APOC3 B3GNT2 NUMB LSS TMEM14A ABCB9 LMNA LDLRAP1 UAP1L1 INHBC COPB1 SLC66A2 ABCB11 UBXN6 GCLM WRN SLC33A1 SLC2A2 ERGIC3 ATG7 TMEM97 FADS2 DMGDH XKR8 F2RL1 ABCG8 SEC16B PYGB SLC26A2 PRSS8 ABHD6 GPAM GOLGA5 KRT8 APOC1 KHK PPARA PACSIN3 ABCA8 TMED7 ATP1B1 SDCBP ADAP2 ACBD5 ACADVL EMC7 ACSS1 SERPINA6 NPC1L1 ASGR1 ADAMTS13 HNF4A GCNT4 PEX14 PARP10 LDLR EMILIN1 PLA2G12B YIPF2 GALT LRPPRC HS1BP3 BCL3 SHISA5 RABGAP1L SLC43A1 LRP1 LTBR TM6SF2 MRAP APH1A SRR CPN1 LACC1 LRPAP1 FN1 RELA CMTM6 PLS1 ITIH3 GRB2 HMGCR HGFAC ANXA6 IDH3B TMEM25 GALK1 APOB APOE GCKR AADAT CLCF1 TTC7A ENG AAK1 CIDEB MVB12A TNFRSF21 CD164 ALKBH3 PTPN6 STAB1 FNIP1 LITAF ARFGEF2 DTX3L YPEL5 ALDOC NADSYN1 SDC4 CLTC COPZ2 PANK1 PAM GNMT CCS CLDN1 TSPAN14 ACKR4 PCSK5 HINT2 RBKS ITIH1 YIPF5 APOH SPCS1 INSIG1 AGXT UBAC2 PXK PVR FOXA3 HGS PLOD1 MTTP DNM2 HFE M6PR PLTP BST2 FADS3 P2RX4 SEC23A ERBB3 GAA LAMTOR2 DBT ANXA7 GABARAP FAH TOR1B HRG ITIH4 GOT1 VTN DPP4 ROGDI SESN1 F2 ARHGAP27 ABCA1 PARP9 ANGPTL3 SLC17A3 CSF1 APOC2 RSU1 RAB3D PIGC SMIM22 ACOT13 PCSK9 SEMA4A ENTPD4 SURF4 CORO1B ARCN1

Column: mmc5.xlsx-Microglia_-_Alzheimer_s-Gene
Caption: Supplementary data 5
Genes (42): TNFRSF1B FCGR3B RAC1 SIGLEC10 APPL1 HHEX HAVCR2 GPX4 CSTB HSPA9 SNX1 DAGLB BIN1 ROCK1 TREM2 HTRA1 BLNK SORL1 SYK POLR2E GMFG ACIN1 CD74 GRN EGR1 CX3CR1 ITM2B ITGAM LHFPL2 SAMSN1 FCER1G CLTA PICALM RPL31 XRCC6 FCGR2A LILRB4 CTSH PYCARD SRGN FUS LAMTOR2

Column: mmc5.xlsx-Microglia_activation_-_MS-Gene
Caption: Supplementary data 5
Genes (31): AIF1 VAV1 IFI30 CD40 LTBR PSMB9 DHX58 FLOT1 TUBB PLA2G4A CD86 STAT3 CCL2 OASL TAP1 PRELID1 GRB2 KAT2A DAXX VCAM1 PTPRC LDLR PSMB10 ITPKB IRF8 PSMB8 TAPBPL RBCK1 TRAFD1 SOCS1 ZC3HAV1

Column: mmc5.xlsx-Panc_beta_E13_5-15_5_-_T2D-Gene
Caption: Supplementary data 5
Genes (104): GNPTG EPG5 SSR1 PNPO MTHFD1 NAGA GBA1 SLC26A1 ALDH6A1 PML KLHL7 SNX4 FAM3C WFS1 TBL2 GPR137B NUCB2 GNB2 MPV17 TTN KAT2A RAB1B COPE SCAPER CRY2 VPS8 POMC PREPL ATF6B SEC16A SGSM2 MYO18A GPAM NFE2L1 PDCD5 GFER TMEM106A COA6 MCTP2 WDR35 SLC30A8 NEU1 ETFA DPM3 YIPF2 PEX16 ZDHHC14 PCSK1 ASNS UBR3 PDSS2 SCG2 GOLGA4 HSPA4L PDHB PEPD HSF1 AP3M2 VPS28 SLC5A1 MRPS2 LPL ABCB9 B4GALT3 TAPBP THADA ACVR1C GNAI2 GIPR ATXN2 B3GALT2 CREB3L2 HNF1A EEA1 DYNC2H1 MCU UGGT2 PPOX KCNJ11 STUB1 PRKAG1 ABCC8 PGM1 SCAMP3 CERKL BAIAP3 G6PC2 ANKH DOLK CASR GFPT1 UBXN6 IFT172 GMPPA TRAPPC11 PAM VARS2 MON1A PMVK SNF8 KPTN SLC2A2 PFKM SRP72

Column: mmc5.xlsx-Panc_beta_E14_5_-_T2D-Gene
Caption: Supplementary data 5
Genes (61): SLC2A2 GNAI2 NFE2L1 ATF6B WFS1 PCSK1 COPZ2 ALDH6A1 BRI3 ANKFY1 DNMT3A MTHFD1 PPT1 GNB2 PMVK NPTN MAPK8IP1 PDHB FAM3C NEDD8 AP1B1 NEU1 DPM3 ABCC8 GCDH ACVR1C MAN2A2 PKM GBA1 SEC16A OGDH IGF1R SLC30A8 GIP EMC1 PGM1 STUB1 G6PC2 COPE PNPO PXK TOMM40 GFPT1 UGGT2 NAGA ARF1 SCG2 ANKH WWP2 FFAR1 SNX4 CREB3L2 PFKM TAPBP YIPF2 PRKAG1 UBR4 GNA11 PAM KLHL7 SSR1
